Paper: PMC13624122
Gene lists read by software from the paper's tables and supplementary files (Rummagene). Names were converted to human gene symbols, whatever the organism studied; row order is not kept.

Column: Table_1.DOCX-3-Locus
Genes (6): DAZAP1, IVD, MUC5B, PCSK6, SUCLG1, UBE2Q2
